Paper: PMC12331170
Gene lists read by software from the paper's tables and supplementary files (Rummagene). Names were converted to human gene symbols, whatever the organism studied; row order is not kept.

Column: pntd.0013385.s005.docx-0-Gene
Genes (30): EPHX4 PCNP JTB USP18 BCAT2 RPS21 RNF223 FABP3 NREP RASSF7 DNAJC15 IRX1 NEXN SRGN SLC26A1 DSCC1 SLC25A34 HPGD TMEM238 FZD5 CARS2 MAT1A CCDC91 CPNE8 KLF15 MUC2 MMP7 DISC1 PNP DNAJC1

Column: pntd.0013385.s006.docx-0-Gene
Genes (57): CCDC91 HPGD RPS3A PFDN5 SUSD3 LAMTOR2 DBI DCAF5 RWDD4 MPHOSPH6 ARL6IP6 CPNE8 RPL11 NIPSNAP3A GPX4 PRXL2C NFYB TBCA NREP LAMTOR5 SLC41A2 DAP TMSB15B NDUFS4 CD3D PLAC9 MAGOH UBL5 RPL18A POLR1D UBE2W RPS15 DISC1 JTB FABP3 SRGN DNAJC1 RPS27L PAIP2 RPL10A TIMM8A UCHL1 UBL3 CDC14A NME7 POMP MPC1 SPTLC2 YAF2 COXFA4 ISOC1 GAPDH MICU3 DNAJC19 MSRB2 CTDP1 CARS2

Column: pntd.0013385.s009.docx-0-Gene
Genes (11): SLC30A2 GAMT TUB GIPC2 DHX58 ANGPTL4 DHX38 ANGPTL3 HSD17B7 ELFN2 TENM4

Column: pntd.0013385.s010.docx-0-Gene
Genes (58): AFF3 SYT7 IGFBP1 GATM CRLF2 HTR2C B4GALT1 GHR TMSB4X PTH1R GTPBP4 NREP UCHL1 FZD9 SPIDR ENTPD5 PARP9 XIRP1 GRHL3 CACNA1D KCNQ1 DNAJC12 FRMD4B APELA GPD1 ACTA2 RASSF9 ANGPTL4 RERG FAXDC2 HHIP LGALS9 SLCO1A2 DHX58 PRR29 NKAIN2 IL15 CERCAM SLC26A5 PLAC9 TMEM254 SLC16A1 CRAT APOA4 SEL1L3 LRRC66 NOS2 HRG THRSP NDRG1 GIPC2 LEAP2 WFIKKN1 GRIP2 EPB42 QRICH2 PDK4 ATOH7
